Paper: PMC12877120
Gene lists read by software from the paper's tables and supplementary files (Rummagene). Names were converted to human gene symbols, whatever the organism studied; row order is not kept.

Column: 41419_2026_8444_MOESM2_ESM.pdf-0-Unnamed_4
Genes (5): PRMT6, VDAC1, PRMT7, PRMT5, PRMT1

Column: 41419_2026_8444_MOESM2_ESM.pdf-1-Unnamed_4
Genes (6): PRMT7, CARM1, PRMT6, VDAC1, PRMT5, PRMT1

Column: 41419_2026_8444_MOESM2_ESM.pdf-8-Unnamed_2
Genes (5): VDAC1, PRMT1, PRMT7, CARM1, PRMT5

Column: 41419_2026_8444_MOESM2_ESM.pdf-9-CS
Genes (5): CARM1, FH, DLST, SDHA, ACO2

Column: 41419_2026_8444_MOESM2_ESM.pdf-22-Unnamed_0; 41419_2026_8444_MOESM2_ESM.pdf-22-Unnamed_2; 41419_2026_8444_MOESM2_ESM.pdf-23-Unnamed_0; 41419_2026_8444_MOESM2_ESM.pdf-23-Unnamed_2
Genes (5): KDM3A, KDM4A, CARM1, IDH2, KDM4C

Column: 41419_2026_8444_MOESM2_ESM.pdf-24-Unnamed_1
Genes (5): KDM3A, KDM4A, KDM4C, CARM1, VDAC1
